Paper: PMC10100507
Source: Rummagene, which extracts columns of genes from supplementary tables. Genes are given as human symbols even where the study used another organism, and not in the table's order.

Column: AJMG-191-378.nxml--Ref_Seq_genes
Caption: individuals with BEEC. Of these, 114 were born with CBE, 14 with epispadias and 1**2**  Data presenting findings in DNA from persons with BEEC that would be regarded as of unknown significanceZFAND2B, ABCB6, ATG9A, ANKZF1, GLB1L, STK16, TUBA4A, DNAJB2, and PTPRNTATDN2SEC22AZNF141SDK1FDFT1 and CTSBSGCZSTX17BCKDHA, THEM91, ERICH4, DMAC2, B9D2, TGFB1, EXOSC5, B3GNT8, TPM3P5, and CEACAM21
Genes (5): SEC22A SGCZ STX17 SDK1 TATDN2
